Paper: PMC9019904
Source: Rummagene, which extracts columns of genes from supplementary tables. Genes are given as human symbols even where the study used another organism, and not in the table's order.

Column: TRC2-8-e12246.nxml--Gene
Caption: can be used by the scientific community to interrogate AD‐implicated biology. The set comprises **1**  Nomination details for 98 AD‐implicated genes with an associated compound in the AD Informer SetACEACHEALKAPPAXLBACE1BACE2BCHEBCL2CAPN2CDK18CDK9CETPCHRM2CRHR1CTSHCYP19A1CYP3A43DHTKD1DOCK1ENO1EPHA5EPHX2ERBB3 (HER3)ESRRGEZRFADS1FADS2FKBP5FLT3FOXO1GJA1HSPA2HSPB1HSPB2IL6STINPP5DINPPL1IRS1KAT2BKCNJ3KDM3BKITKPNB1Kv1.3LXRaLXRbLYNMAPK1 (ERK2)MAPK11MAPK14MAPK3 (ERK1)MAPTMARK4MDKMERTKMMP17NLRP3NR3C1NUPR1P2 × 7p75NTRPADI2PDCD1PDE3APDE3BPDGFRαPDGFRβPFKPPHGDHPLECPPARDPPARGPRDX6PREX1PRKAR2BRPS6KA2 (RSK3)RXRAS100A4SCN7ASCN9ASENP1SFRP1SGPL1SIG‐1RSLC1A2SLCO1A2SREBF1SREBF2SRRSTARD10STAT3SYKTGFBR2TNFRSF1AUNC119BVCPYAP1
Genes (87): ACE ACHE ALK APP AXL BACE1 BACE2 BCHE BCL2 CAPN2 CDK18 CDK9 CETP CHRM2 CRHR1 CTSH CYP19A1 CYP3A43 DHTKD1 DOCK1 ENO1 EPHA5 EPHX2 ESRRG EZR FADS1 FADS2 FKBP5 FLT3 FOXO1 GJA1 HSPA2 HSPB1 HSPB2 IL6ST INPP5D INPPL1 IRS1 KAT2B KCNJ3 KDM3B KIT KPNB1 LYN MAPK11 MAPK14 MAPT MARK4 MDK MERTK MMP17 NGFR NLRP3 NR3C1 NUPR1 PADI2 PDCD1 PDE3A PDE3B PFKP PHGDH PLEC PPARD PPARG PRDX6 PREX1 PRKAR2B RXRA S100A4 SCN7A SCN9A SENP1 SFRP1 SGPL1 SLC1A2 SLCO1A2 SREBF1 SREBF2 SRR STARD10 STAT3 SYK TGFBR2 TNFRSF1A UNC119B VCP YAP1

Column: TRC2-8-e12246-s001.xlsx-Informer_set_v1_annotation-Unnamed_28
Caption: Supporting information  Click here for additional data file
Genes (71): ACE ALK APP AXL BCL2 CAPN2 CDK18 CDK9 CETP CRHR1 CTSH CYP19A1 CYP3A43 DHTKD1 DOCK1 ENO1 EPHA5 EPHX2 ERBB3 ESRRG EZR FKBP5 FLT3 FOXO1 GJA1 HSPA2 IL6ST ING3 INPP5D INPPL1 IRS1 KAT2B KCNA3 KCNJ3 KDM3B KPNB1 MAPT MARK4 MDK MMP17 NGFR NR3C1 NUPR1 P2RX7 PADI2 PDCD1 PFKP PHGDH PLEC PPARG PRDX6 PREX1 PRKAR2B RXRA S100A4 SCN7A SCN9A SENP1 SFRP1 SGPL1 SIGMAR1 SLC1A2 SLCO1A2 SRR STARD10 STAT3 TGFBR2 TNFRSF1A UNC119B VCP YAP1
